Paper: PMC8988227
Gene lists read by software from the paper's tables and supplementary files (Rummagene). Names were converted to human gene symbols, whatever the organism studied; row order is not kept.

Column: fcimb-12-863986.nxml--Unnamed_0
Caption: and sTREM-1 in patients before treatment (D0) when compared to those of HCs ( **Table 2**)  Inflammatory mediator profile of patients with VL at different times of leishmanicidal treatmentTNF-αIL-4IL-5IL-6IL-12p70IL-17AIL-22IFN-γsTREM-1
Genes (5): IL17A, IL22, IL4, IL5, IL6
